Paper: PMC7816468 (part 1 of 2)
Gene lists read by software from the paper's tables and supplementary files (Rummagene). Names were converted to human gene symbols, whatever the organism studied; row order is not kept.

Column: 12014_2021_9311_MOESM2_ESM.xlsx-Table_S13_-_centrifugation-Gene
Caption: of differences in protein levels across experimental conditions studied in designed experiments (Additional file **3**)  Additional file 2: Tables S11–S16
Genes (1689): DSCAM, GON4L, PIWIL3, UBR1, SNW1, NEMF, BRAF, NRP1, KDM2B, CLEC3B, ACE, SYT4, CRHBP, IGF2, SLITRK6, ARHGAP44, ARMCX4, MST1, CLDN1, RHOBTB1, TAS2R4, S100Z, AMER2, SYNE2, GOLGA4, SEMA6D, SH2D3C, MED15, PADI6, SPP2, SMG1, EBI3, EXOC3L4, CEACAM16, LAMP5, CTBS, BIVM, BLVRB, KIAA1671, ADCY3, DOK3, CHST2, ACTR2, RIBC1, PARP6, SPEF2, TANGO6, SPARCL1, PLG, TNIK, CPN1, ANKRD63, DPYSL4, SIPA1L1, SSH2, MGAM, WNT3A, PPRC1, DRC7, IGFBP3, VTN, MTIF3, PCLO, SRSF4, SNPH, GCSH, HIBCH, TMPRSS3, ACAD11, MOB2, UPF3B, ECM2, KANSL1, ZNF44, KCNC3, SEC24C, IFT70A, PCYOX1, SLC36A3, SEL1L2, TNFSF15, KRT33A, IRF3, MGRN1, PROS1, KCNK12, TPR, TRIM37, PFKM, MASP2, EQTN, POLDIP2, MICU1, USP36, BAIAP2L1, NR1H3, LGALS3BP, KIFAP3, APOL1, SDAD1, ACLY, LYZ, ABCA6, DPP6, PEPD, CHSY1, ABCE1, GABRG1, OSBPL8, A1BG, ALDOB, AGGF1, UTP14C, PRDM1, ZNF675, UTP25, CHL1, MED23, LBX1, COL4A1, TRIOBP, BRCA2, TOPBP1, XIRP2, WDR64, GLTPD2, PDS5B, CNOT12, TMC3, BCL9, AOC3, CDH23, CCDC186, USP26, FMO3, HBB, CEP192, OFD1, NGRN, ADRA1B, DYM, COL4A3, SUDS3, ZNF320, SPNS3, COMP, FAM53A, RAE1, F12, SYNM, SHROOM2, TMEM200C, RUFY3, GALNS, ATP13A3, XAB2, HIF1A, RRP12, PTGDS, ELAPOR2, C6orf132, DGKZ, SLC37A4, PLA2G2E, SMOX, HPX, NFKBIE, PITPNM1, CFAP44, PLK4, CPZ, CLU, KRT10, MRPS18B, ANK1, F9, SLC27A1, GDF2, SPIDR, BBS12, SEMA3D, MAP3K3, GPC3, ARMCX1, C4B, RPS6KA3, ESD, YTHDC2, CCDC110, HSPA4, PPL, SERPINA11, APOA4, CDC42, RAB3IP, TREX1, NLRP6, DDX59, FASTKD2, TUB, HERC2, HCFC1, NRG2, POLL, GGH, PCM1, ACTN2, MTHFD2, PTPRU, UBR4, BAZ1B, KIF20B, HDGFL2, WASHC4, RAPGEF6, RPGRIP1, CCDC88C, CCDC107, PARVA, THOC5, OGN, SPATA45, CTSB, JAK1, DSG4, PLA2G4A, MMS22L, TAS2R5, ACOX3, MTR, TNNC1, SEMA3B, GOLGB1, STK32A, MEP1B, CA2, CDH13, ZNF532, SPATA16, N4BP1, LRP1, TTC3, ZFYVE16, ABCC1, PGAP2, ICMT, SHANK2, CFD, SORL1, CEP128, UQCRB, CNTLN, EFHD1, DDX11, RAB6A, CROCC, FERD3L, ITPR2, PELP1, TRRAP, SPOCK1, LIMK2, EIF3I, LMAN1L, CDKN3, SELL, FSD2, ZSCAN9, TRPM8, CAPG, RPAP3, SNX8, MORC4, CCT8, THAP4, HCRTR2, RHOBTB3, KRT9, CNTFR, MAFF, TRIP11, CFHR1, OR13D1, TRA2A, TLR3, XPA, ECHDC1, STYXL1, PKM, FMNL1, ING1, CATSPERG, APOB, CHD5, MSH5, TMEM145, TAOK2, MADD, PRSS33, LIM2, MED17, C4A, KLHL2, ACTC1, NUGGC, HGFAC, STK33, PTPRF, EXTL3, SH3PXD2A, ATM, SHPRH, AMY1B, LGI2, TLR1, HBA1, ZNF624, PDE10A, NCOA4, GTSF1, RACK1, BSN, TOX2, ZNF726, AHSG, PLEKHA3, CDC42BPA, C5, KIF24, TIA1, TIE1, ABHD8, ZYX, CES4A, GPNMB, CELF6, CYP2A13, SYNPO2, KPNA3, TARS3, CTAGE15, PDCD11, NMT2, MAML3, SRPK1, FCGR3B, ACOT12, CDK1, FBN3, EDN1, SNX6, PLCH2, RYR2, PTPRD, CD55, ZNF507, LCA5L, FN1, C9orf43, FBXO46, RPL37A, SERPINA10, N4BP2, CCNA2, ZMIZ1, CD5L, CARD14, TFR2, COL28A1, DLGAP4, PCDHGB4, C19orf73, AQP11, LUM, NPSR1, NRP2, F10, PRODH2, TCERG1, TEN1, IL9, SCARF2, APOH, AHNAK2, ACTB, DHX38, GREB1L, STK10, IGFALS, COPG1, SLC2A4, IFT46, KLF6, RHCE, PRPH, C8A, CCDC170, POGLUT3, PPBP, LDB2, ADAMTS13, CCNE1, NWD2, TUT4, NOMO3, PDLIM5, LCAT, CD44, SERPINB3, ACSF3, EXO1, CTNNB1, NPAS3, RNF40, CD14, APOF, PBK, ABI3, BRD3, IL1RAP, HLA-DPB1, ALDOA, DUSP22, PPP1R2C, ITIH4, SACK1B, IMPDH2, USE1, ZFC3H1, FCHSD2, KIF5B, ENPP2, PLXDC2, WWC1, UACA, USP22, DCAF13, DLG5, TDP2, CDK13, ZC3H12D, SETD2, DSG2, CPB2, AGAP1, LRRC45, DST, ZNF236, INTS9, SMOC1, THRAP3, SLC4A2, SUPT6H, PHKA2, DET1, UBP1, LDHA, CILK1, PDSS2, EHF, DPEP2, ABCB7, S100A7, SPARC, TRAF7, TRIM43B, TTC12, CRTAC1, ATP1B3, SIPA1, IARS1, ECH1, XYLT1, DNAJB1, INTS11, GPANK1, EXOC3L1, PCSK5, EEF1D, CCN6, CCDC175, CNTN5, ITGA7, AKAP11, MBL2, RAD52, RDH16, ZNRF3, FGL1, HDAC8, MRPL46, CRB1, CAMK2D, ADD2, SHBG, KIF26A, TRPM7, MSL1, GOLGA8F, INTS1, MLXIP, ERAP2, COXFA4L2, EPB41, NSD1, PACS1, VNN1, FAM185A, TRMT2A, SOWAHD, CEP68, INTS15, CCL16, SPTBN1, USP19, IGFBP4, PLPPR3, PRKD1, ANKMY2, STRADB, MTHFD2L, PKDCC, ARHGAP12, DTNBP1, GALNT16, TRIT1, SMARCB1, ZBED5, MED30, DYNC2I1, SLC30A5, GID8, KDF1, MYO3A, MRRF, PRX, ZNF225, EIF3B, SMIM10, DGCR8, MLH3, RRM2, CDK10, PIK3R5, PDE4D, ZNF618, IQSEC1, CD93, TBC1D2, BMERB1, SERPINC1, HCCS, ZFYVE26, BBS4, TMA16, KLHL1, BAIAP3, PPFIA2, OBSCN, GRIK5, BORCS8, GUCY2C, ZNF534, TRIM5, F13B, LRPPRC, PYGM, PTPRQ, PROC, NRIP1, ZNF440, GPR37L1, CDC45, CENPK, RAPGEFL1, HSPA5, ZMPSTE24, BIRC6, RPRD2, C2, NEXN, GBP1, ANGPTL3, PATL1, KIF4A, LMO4, COL19A1, SDK2, LCN2, PCDHA5, CRYBA2, AIMP1, DNAH9, FAAP24, LRATD2, ZFYVE28, TLR6, CHD2, PI16, WDR19, RAB44, SERPINA4, ABRAXAS1, C1QC, SLC12A4, MUC19, CCDC116, PLIN2, ESPNL, BCHE, BUD31, NELFA, ICAM2, SERPINF1, CPNE6, PI4KA, KIAA1210, EIF2AK4, NPRL2, CUL5, KNDC1, SPSB3, SDK1, UNKL, SNRPG, GCDH, TRIP12, TBC1D13, NCAM1, SERPINE1, QSOX1, ACAD8, SMC6, EDDM3B, MAPK11, CSAD, RBL1, LILRA2, MYO5B, MSH6, RAB8A, USH1C, PDP2, SCLY, CISD1, DGKK, HNRNPAB, PELI1, FRAS1, MICA, H6PD, HRG, CFB, CCSER2, RNF31, NUP210L, ANLN, ALPK2, UBQLN4, B4GALT1, ANKS6, HRNR, RNF19B, GTF3C3, INPP5E, TSHZ1, ZFP30, PCNT, SERPINA3, MCTS1, LONP2, MYBPC1, RNASE1, SOD1, DCAF4L1, RBMY1F, RAB3GAP2, PGLYRP2, RAB41, SHE, ACAN, WFDC3, HACD1, OAF, CLDN17, CRY2, D2HGDH, MICOS13, PAX5, POSTN, CFAP52, PALMD, BTD, ANPEP, SLC8A1, GIMAP5, NAV2, ISYNA1, APCS, TRIM75, ODAD2, ZC3HAV1L, USP9Y, PDCD5, FRMPD2, POR, GYS2, HAP1, KRT14, AHNAK, DEPDC4, CSNK2A1, MFHAS1, C1RL, PCYT2, FGL2, PVR, CCDC180, ACCS, FAM186B, CYP4F11, SLC25A34, PAGE4, FRG2, GNGT1, KLHDC7A, KIF2B, FAIM, TMC6, H4C1, C7, CBFA2T2, KCMF1, GTF2IRD2, LRRC72, TUFT1, COQ6, BCLAF3, CHST9, PRKAG2, LRRC37A3, DDX43, SPRYD3, TAGLN2, SERINC2, SPPL2A, DMD, SCGB1D1, HDAC5, TMEM176B, MAP7D3, OR2T6, ESRP2, TBC1D17, USP5, CCDC66, ZKSCAN7, C8B, CUX1, C4BPA, MINPP1, GSN, PPP2R3C, CA1, CFAP45, ANXA5, RIPOR1, GOLGA6L6, BTRC, TDRD1, NF1, IL1A, SEC16A, FLOT1, SLC3A2, ZP1, AP1B1, CEACAM20, DDX25, ZNF786, ABTB1, TTN, CASP1, UBE4B, PLTP, F7, ACTBL2, MTIF2, PCCB, FBXO34, ANKRD35, BANK1, VPS53, ZNF671, CETP, VPS13C, MEAF6, ELOVL2, GPR180, KIAA1755, GTF3C1, HSD17B7, MAN1A1, DNAH12, APOC3, MTRF1, GTPBP1, HSPG2, NPIPB3, ZFX, ITIH3, F13A1, DNAH8, GPAA1, SAA4, PAM, IGFBP6, TEKT3, AKAP4, UBB, HSPA4L, RUVBL1, LRP12, UBE2C, SAMD4A, EXD2, LCOR, ZNF521, EHHADH, MYO15A, KRT222, BGN, ERAL1, ACAP3, CLCN7, SETBP1, ASGR2, TXLNG, ITIH1, NCAM2, UIMC1, RPL15, EFEMP1, KHDRBS1, SAXO5, SELENOP, CLCN2, TRIM26, LRP3, TSGA10IP, DMRT1, NWD1, CHST1, RLBP1, SNX24, CAP1, COIL, GLDC, PSMC5, EXTL2, PRPF31, CIBAR1, FBXO28, PPFIBP1, ZNF646, PABPC4, BLZF1, PPP1R14B, CST9, SERPIND1, GSR, CHRNA5, HUNK, ARMC10, TTLL12, MYL3, BLTP1, OTOG, DAPK3, OR1L1, LDHB, GGCT, CERKL, OVCH2, ATP6V1G2, CLEC11A, NBL1, USP42, AGT, GPX3, ARHGEF26, DNHD1, GATD3, YLPM1, ADGRV1, SLC36A4, DNAJC8, GALNT3, FILIP1L, PON3, PLXNA4, PTPRG, AKAP9, BAHCC1, PCDHB16, PLEKHA7, FAM13A, OGDHL, LAMB1, MFAP1, IL6ST, AMBP, ADAMTSL4, TTK, MET, THBS4, SPOCD1, WDR17, ZNF208, STXBP2, IRAG2, COG8, RARG, GP1BA, MCAM, NALCN, SEC61G, CDKN2B, NDST4, MUCL3, GRK1, RANBP17, SLC6A16, ADAMTS7, KIAA1614, IGSF1, GNRHR, ANXA4, GANC, ADGB, CATSPERT, MX2, CFP, DCLRE1B, SLAMF1, BCAS1, TMEM42, LCP1, TIMP1, FREM3, XIAP, GGN, SLC7A7, CMTR1, PTCD2, CNOT9, DENND10, RALGAPA2, CCDC174, STX11, AFAP1L2, VIPAS39, ITIH2, TLL1, TTC6, TXLNB, NDRG1, PCSK9, MTHFD1L, POTEE, BBS2, E2F8, CNTN1, CP, TEX35, KXD1, SERPINF2, ISLR, IK, MYO7B, DOCK6, WDR55, RNF213, NAGLU, ARL5B, WDR83OS, EPPK1, ZNF112, MROH7, INPP4A, ASCC3, TRIM23, LARP4B, MRM3, SEPTIN4, USP47, SOD3, IFT74, PTK2, MAD2L2, PHACTR2, PLGRKT, RFC1, CCL14, HDAC2, ZNF496, PROZ, JMJD8, ZNF595, NID1, ALDH18A1, PRKDC, ADCY5, CNGA3, SLC45A4, SERPINA7, ARHGAP29, NEFM, ADM2, DNAH17, TASOR, CPLANE1, APOD, PIGG, THADA, NAXE, KCNMA1, ZAP70, GPRASP3, XPO1, PIMREG, COL1A1, NBPF1, CREB3L1, RPGR, TNC, P3H1, EIF4A1, ZSWIM3, USP17L2, UBXN4, CD180, SYDE1, CST3, AKAP13, CD163, LAMP2, ZNF708, ZNF385B, ZG16B, ITFG2, CKAP5, DNAH6, MROH2B, TNFSF18, SLC4A5, CDH5, DOC2A, FGF6, CENPF, UBXN2A, STARD9, MAP1S, ATXN7L1, ZNF174, IGF1, MYT1L, LAMP1, ELFN2, COL6A1, MMRN2, TNNI2, PLEKHM2, KLC1, TRIM60, COL18A1, UBE2QL1, ZNF446, TUT1, ICAM1, MCL1, DENND2B, CAPN6, SH2B3, EVPLL, DMXL1, OMA1, SIN3A, MAGEB17, RAD50, SCNN1A, MYBPC3, DIDO1, GPN1, MIS12, HMCN2, MSH4, KMT2A, CYTH2, UBTF, SLK, CRTC3, GLB1, ZNF805, TTC38, MECP2, NT5C2, SERPINA5, ZNF585A, TAF3, C1QB, MTUS1, MTX3, LMO7, KCNJ18, DARS1, SRPK2, DOHH, MYO1E, PTCHD3, PON1, VBP1, OSGIN2, FAM32A, BSCL2, ALDH1L2, KIAA0586, PCNP, NCKAP1, SLC28A3, TATDN1, TNXB, BOD1L1, CAPZB, PRKCSH, ANO6, KCNIP3, PROCR, ASAP2, HABP2, CFH, RACGAP1, ITPR1, SPMAP2, SLC4A1, SEC31A, SULT1B1, NCAPG2, C7orf57, ARFGEF1, PKHD1, ANGEL1, SYTL4, TFAP2E, MYO6, NEO1, PTPRJ, PHAF1, ADGRG4, FCGR2A, VCAM1, MAPK8IP3, LRRCC1, RBP4, SUN1, DGKB, ATP8B3, SHOC1, PALS1, SUGP2, RAB14, DCHS1, HERC1, NSMCE4A, KIAA1958, FMN2, TKT, SBSN, NUP93, DPM1, KCNAB2, TEX2, MEGF10, TKFC, KNG1, COL17A1, THAP11, TRIM45, SPHKAP, DHX36, POLR1G, THBS1, LMNB2, NOS1, IRAG1, C10orf120, PKNOX1, LMAN2L, AGBL2, COG5, R3HDM2, PUS7, C9, PLEKHH1, GLIPR2, TRIM40, MYH10, RARRES2, RIMS2, INTS7, RNF166, MYO16, SEL1L3, ANG, PRDX6, FAXC, TRPC6, USP24, GPRASP2, OTUD3, ABI3BP, CD109, MCM4, MDN1, TENM4, DSC2, SOCS2, HEXIM2, PPT1, CACHD1, GIT2, MSANTD2, DDC, CBR1, IGFBP5, LAMC1, MAB21L3, CYFIP1, NIPSNAP1, OLFM1, FEM1B, LUZP1, SRRM1, NAA25, NAALADL2, KDM5C, IRAK3, POU5F1B, ZFAND2B, PTPN13, MASP1, SHISA6, DNAJC7, NCAPH2, ZNF69, ZNF597, EDIL3, UGT1A6, LRG1, DHX33, OTUD4, CENPT, CCDC88A, CNDP1, ZFHX3, MED8, RUSF1, AIFM3, HCN3, SPO11, DBR1, OMD, NLRP12, SMC3, ULK3, PF4, RTN1, OR10AD1, PSME3IP1, KRT2, MFSD6L, LYVE1, MAP2K6, DUSP15, CSNK2A2, C6, MAPK8IP1, LONRF1, SUPT20H, CCDC138, MLC1, UPF1, FGD3, RMP64, CLK2, WDSUB1, TMEM63B, RPL21, MBLAC1, PRICKLE2, ZNF317, SNAPC1, BTBD8, AFM, ESRP1, JMJD7, SH3BP1, SPAG9, DAB2, CDCA8, CACNA1H, OLR1, PRR12, PCDHAC1, HMGXB3, THAP5, CSF1R, AUTS2, TCF3, DDX4, F11, ADAMTS5, RNF8, F2, MMP2, HPD, CCT5, FLII, TAF6, SYK, RAPGEF2, DDX27, OLFML2A, ZGRF1, PLEC, DBF4B, PPP1R3A, VCL, CYFIP2, NEB, NIPBL, EFCAB10, MYO5A, MRPL51, ZNF789, DHX15, ZNF316, SYT9, STEAP2, CCT3, SLMAP, APOE, BST1, KIAA1217, C1R, MRPS11, SERPING1, SIX5, NAPA, TRIM28, FAM135A, COLEC10, IMPA1, LIF, C1QTNF3, ASPRV1, ATP8B2, DEFA1, DNM3, ATXN2L, ARPP21, MED21, NUP205, EDNRA, PCDHB14, C1QA, ACAT1, DNAH7, WASF1, COLEC11, TMCO5A, EML6, ENG, MCOLN2, AARSD1, LHFPL3, ICOSLG, FER1L6, EFCAB14, DNAH5, FBXL13, POLR3A, UMODL1, POLDIP3, ACTL7A, FCGBP, RP1L1, DNAJC11, C4BPB, SIK2, SYNGAP1, DIPK1B, HKDC1, SMTN, PDZD2, DLG3, TUBA8, ANKRD40CL, HIVEP2, JUNB, KRT1, FLT3, HEATR1, PPIP5K2, DNAJC10, F5, MPDZ, PCOLCE, DYNC1H1, RDH10, LPAR3, ADIPOQ, LBP, LAMA5, PSMC1, EAPP, TGFBI, UBXN1, NLRP5, MTCH1, UBE2L6, PALD1, VASN, CD2AP, HSP90B1, AAAS, ALDH3A2, HECTD4, SMARCAD1, MST1R, MED14, TTC1, SP9, TCHHL1, ARMH4, KMT2C, MON1A, RCC1, VTI1A, EXOSC4, CYP24A1, RBM20, DICER1, PCDHAC2, MEGF8, METRNL, PRDM13, KIT, DNAH10, CFAP184, TCEA3, NIN, RBP3, MCPH1, MSRB2, OCRL, MYCBP2, IL7, KIF12, ATG2B, DNAJC6, CIDEA, CCDC159, FBLN1, ZNF584, FSBP, EIF5B, ZSCAN16, CFI, PTPRZ1, RBM34, SERPINA6, TCOF1, LARP1, SLC9A6, DBT, CCNB3, MUC6, TNK1, APOM, GSTO1, CHFR, CGAS, CFHR2, LCMT1, CRHR1, MACF1, GPR142, NUDT18, C1orf52, ATG4D, HELZ, MINDY3, SH3TC1, ARL6IP4, SNX21, KDM5D, CLCN5, ADGRB1, CEP290, AZGP1, PPIL2, KIAA0513, AIPL1, NCOR1, COG3, ELMOD3, FAM227B, PPAN, BBS9, COLQ, KLKB1, PRRC2B, APOC4, SORBS1, IWS1, ATRN, NDUFAF1, SLC11A2, CCHCR1, CRISP3, ZNF644, GRIPAP1, MACROH2A2, VGLL3, PRKCZ, TLE2, VEZF1, ZNF557, TP53BP1, CAT, MMRN1, FYCO1, KCNN1, LRRFIP2, CCDC148, NMUR2, CLEC10A, PXDNL, DCDC1, C1S, JAG1, APOC2, WWC2, SGIP1, TNS3, ECM1, MOXD1, KLHL8, USPL1, CACNA2D1, ZNF474, GINS2, GC, FETUB, TYW1B, ACTL10, NCOA6, SEC14L5, RSPH1, SACK1H, ARRDC5, CHRM2, HTR7, KEAP1, UTRN, GYG2, SKIL, MAP3K13, BZW2, SLC44A1, ZFHX2, ZNF598, CPN2, KRT7, SHOC2, HOXD8, BCORL1, CRYGS, PNMA3, HLA-C, OGT, GPSM2, HADHA, TUBB1, COL4A2, SCARA5, TSBP1, WDFY4, FCN3, UQCC1, RTL1, MORC3, EXOC5, B2M, APOC1, GLS, CUL9, AKNAD1, BACH1, MYH1, GARNL3, MAN2A1, CFHR5, DHX16, CNOT10, SRFBP1, CHD8, ALDH7A1, SERPINA12, PRR14L, DUOX2, ACVR2A, CLTCL1, KLHDC2, HELLS, ZSCAN12, EPRS1, CEP350, ATRX, KPNA1, RTF2, MPPED1, DDX39B, EVPL, KLK5, TRPM3, GPLD1, GCN1, SERPINH1, RAPGEF5, RAP1GAP2, ZNF432, MID2, TAF7, EIF4G2, ERCC6, OR52N1, ARPC1B, POLR3C, GLB1L3, MYB, VWF, C8G, PRG2, MYO1B, JUP, GOLGA8M, SYNE1, KBTBD8, SIRT7, GPATCH4, MYL6, FNIP1, ZNF26, COX6B1, EMILIN1, MRC2, C1QTNF8, PRG4, SUZ12, ADCY4, KIDINS220, NR4A1, COL6A3, PRDX2, DHCR24, DNAH2, THEMIS, PLCG2, TAF13, PAX2, RNASE4, NBEAL1, HYOU1, CNOT1, DNMT1, CBLL2, BICDL1

Column: 12014_2021_9311_MOESM2_ESM.xlsx-Table_S14_-_time_temperature-Gene
Caption: of differences in protein levels across experimental conditions studied in designed experiments (Additional file **3**)  Additional file 2: Tables S11–S16
Genes (1612): GLRX, MAEA, SLC35B3, MYO1F, PPP1CA, IRS1, SDK2, PPP1R2C, AP3M1, RSPH10B2, PTPDC1, FCGR3A, DICER1, VCPIP1, SLC16A9, ADAM32, GNGT1, ANKRD11, RAB35, MOB1A, MAP2K2, ENO3, SPARC, DDRGK1, PIKFYVE, MROH2A, HCFC1R1, PHLPP1, KIFC1, ARID1B, SLC26A3, GALT, KAT6A, SLC7A7, PYCR1, UNC80, PLXND1, NUP205, IFT38, ABCC12, CAMK1G, BAHCC1, STAT2, HNRNPUL1, MTRF1, KRT10, CA3, KRT2, GAPDH, HSPA5, SMARCA1, SRGN, DCHS1, ADAM12, FOXJ2, KIF12, CR1, WNT10B, DDHD2, CDH13, KEAP1, AFF3, LUM, DLEU7, CACNA2D1, KDM6B, DDX39A, BASP1, FERRY3, WNT7A, TREM2, SECISBP2L, SSB, DHX40, PLPP4, PCDHGA5, CTNNA1, PZP, SYTL5, CHSY3, PTF1A, NCKAP5L, TAF1A, PCBP3, ARPC1B, BAZ1A, VCL, ERI2, PIWIL3, ACP6, FERMT3, GOLGB1, RACK1, NCAM1, SPTAN1, S100A8, HLA-DQB1, S100A9, FAM20C, PRKN, GPLD1, SPATS2L, TTLL5, A1BG, FBXO24, NUP43, ALCAM, CNN2, TKT, RBP4, ARHGEF28, IFNL2, SKIC3, RGPD2, PLEKHG5, EXOC6B, CREB3L1, CETP, KLHDC3, APOB, ANXA4, ANKZF1, NTNG2, PNP, MCAM, ZFP30, C8A, SLFN13, TTN, SPMAP2, AFF1, TTC7A, LRRC9, LRP1, ATP6V0B, DENND1C, CYP2W1, F10, EFCAB14, SOD1, SAA1, ACTRT1, SLC22A1, CDKL2, PPP1R26, JUNB, MASP2, OTUB1, C1QB, UGP2, MOB2, LYVE1, POLDIP2, CELA2A, NLRC3, GON4L, PIN4, EPHA10, WDHD1, TBK1, NCAM2, PDE11A, CPN1, RPGR, HBA1, PRR14, ATRX, SPAG1, APOE, VIL1, CYFIP1, CPN2, PLG, SNCG, PCOLCE2, TMEM94, EPHA5, ECPAS, TOP2A, RHOBTB2, OSTF1, KPRP, HSP90B1, KCNMA1, MSH5, SPARCL1, PSMB1, SPTLC2, TCP11L2, RAD54L, NLRP12, CYP3A43, PEPD, GALNT16, SPRING1, C16orf96, WDR89, EFHD1, CCDC18, GP5, LAMB1, IGF1, GLI3, PGD, PHRF1, ACACB, TNNT1, COLEC11, CACNA2D2, TPCN1, CD164, LRRC8E, CFL1, STK33, PCSK9, ABCC1, ROR1, RB1CC1, TTC6, PXYLP1, CAPNS1, WDR35, STRN3, CCNB1IP1, RNF133, FGFR1, HEBP2, DCAF12L1, TNC, CD163L1, ARF3, EXOC3L1, IGFALS, VPS8, ELOVL1, EIF3I, TGFB1I1, FSIP2, SIN3B, SUN2, CRNKL1, NPR3, C8B, CRMP1, IL1A, RSBN1L, DRC5, PPWD1, ZFR2, HSD17B11, RUFY3, FRAS1, NDRG4, CD44, C1QA, NFX1, GUCA1B, ARHGAP1, TNNI2, GNPTG, OTOP1, NLGN2, TNNI3K, RAD50, CTTNBP2, KIDINS220, TNNT3, PAN3, SPAG5, UBB, ECHDC1, CCDC141, SPEG, MAP3K8, SPINT2, HSPBAP1, DNAJB6, ILF3, FES, EFCAB5, EEF1A1, LTBP1, OFD1, SRD5A1, ANKS6, ZFR, LCN2, GLIPR2, IQSEC1, PTPN6, PLCZ1, TMPRSS9, LSM12, PIWIL2, TAF6, SEC14L1, RAB34, PDCD11, NAA25, RPS6KA3, C9, SETMAR, FSTL5, LDHB, WDR1, NGF, TNNC1, GBE1, CHST1, RPRD1B, HRG, PPP2R2B, SLC30A8, PLOD3, RSAD2, CLPTM1L, MST1, PROSER1, SCNM1, HSF2BP, ROBO4, FAM219B, GLYCTK, PITPNM1, OLFM4, CPLANE1, PRUNE2, SEC23IP, EFEMP1, SERPINA3, CNBD2, NID2, NME2, RPS6KA6, ITPR2, DST, C2CD5, HEG1, MYH15, RGS9, NUDT9, ZNF462, CRTAC1, C6, ANKRD6, KDM2B, SHBG, C1S, NRG2, NTRK3, ADGRA2, ATP1A3, TBC1D1, PGAM2, SAMD13, ANXA6, PCDHGA8, KRT9, GPC3, TACC1, ZCWPW1, FCGBP, MFHAS1, SHOC1, CELSR1, PKM, SLC30A5, MIA3, PRDM12, GOT1, CHL1, C14orf93, SLC9A1, CRISP3, FBXL6, ALLC, CD14, PCGF1, GUCY2C, NR1H3, CUL5, SPTBN2, PYGO1, FKBP15, ZNF292, FRYL, LDHA, RNF41, ERBB2, IGSF22, MACF1, DAG1, ACVR1C, RABGAP1L, C1orf21, ANG, FLII, NID1, SLC4A1, FLT4, ATP2C1, HUWE1, DNAAF2, CFB, OR4K5, TAGLN2, FCN2, CTSH, YWHAG, DNAH17, TAMALIN, SVOPL, ACAD11, GRAMD1A, KCNA2, LRCH2, TTC1, SOX10, NLRC5, LGR6, THBS1, EIF4B, MID2, LIPE, ETV5, PTK2, MGA, EVI2B, C1RL, STIMATE, DDX60L, ZNF160, NAGLU, FABP4, ELF3, GOLM1, CEP128, NXF2, SLC25A34, DNHD1, TMSB4X, CFD, ASCC3, EXTL2, MUC16, LRG1, PLEKHA3, ECT2L, HEATR5B, CLPP, DMAP1, VARS1, PRMT3, CNR1, IFI44L, SLC1A3, PRG4, AK2, TRPM2, MTR, GSN, ACTB, CTBS, CLU, LRPPRC, TNRC18, MRPL17, ZNF426, AGAP3, TMEM176B, TRIP11, ZNF322, GSR, KNG1, MDN1, UNKL, OR52E4, PSME2, GCK, PROZ, PCP2, AKAP8L, CARD9, UMODL1, GPD1, BST1, ADCY3, FBN1, HMCN1, PIGO, DOCK11, ABCC11, SEC14L5, TIAM2, F9, CDY1, ZFAND5, EIF3D, MAPK10, G6PD, PHLDA1, SZT2, OLIG2, ANXA1, POLR3E, DYNC1I2, NOBOX, PSMB4, USP4, CD163, SELL, ITIH3, PPIA, CHD8, USP24, RMND5B, HMOX1, PCYOX1, ATP1B3, MINPP1, WDR19, ADGRB1, CCAR2, PLCB2, AGO3, F11, FAM204A, S100P, H6PD, UBE3D, GPT, GOLM2, ARPC4, PRDX5, EPPK1, RYR3, NYX, SYP, OXR1, DDT, DOT1L, NRP1, ACAP3, COX4I2, TMEM145, COMP, NCOR1, SEMA3D, PSAP, SETD2, OMD, CCDC110, PLD2, FLNC, TBCCD1, CCDC146, SERPINA7, LCP1, EIF5A, ADGRV1, TGM2, ABCC9, STAT1, KIF1C, LPA, CHMP2B, WASF1, PDXDC1, CCDC126, CYRIB, DCPS, ARHGAP26, CDYL, HARS1, MYO18B, CAPN5, HRNR, PLEK, FCN3, PDE6G, ANKLE1, DNAH11, GCC1, FBXL17, SEMA4B, HS2ST1, COL18A1, CNTFR, RNF213, DRC11L, NCAPG2, SLC4A7, TRIM67, SERPINA6, LTA4H, COLEC10, TANC2, LIPI, AKAP3, OLA1, STEAP3, AMOT, ORC4, RBM42, MYH14, LBP, KRT222, MEGF8, MED30, MATCAP1, F11R, IRAG1, CNTRL, CABS1, SYT6, NHERF1, SEMA3E, NFS1, TOX3, JAG1, HK1, FN1, H4C1, CWC25, HIPK3, CD276, CDHR5, ARSG, PIWIL4, HIVEP3, FAM43B, SLC17A3, MACC1, DTHD1, TRIM5, SPATS2, KRT1, ZNF805, PRPF39, AMBP, S100A4, ANXA5, TFRC, SNX24, RNF31, TRIL, DNAH7, HOOK1, PLEKHA4, LAMP1, REG4, GP1BA, MIER3, ZNF644, UGGT1, CAPG, MAST4, ROBO1, PLCB1, ENPP2, RDM1, TBC1D19, PDLIM5, IGFN1, ACTBL2, MYOM3, TDRD9, CST3, MASP1, COQ9, SAA4, TPI1, TENT5D, KCNB2, ZNF106, MAGI1, CCNT1, ACAN, PHLDB2, CLC, ANKRD24, LRRIQ1, AKR1A1, TLR1, INSC, ANKRD27, PALS1, ARMCX2, SOAT1, PDE1C, ZNF169, NOL3, MICAL1, ACAT1, CORO1A, RTN3, KMT2C, TXLNB, ACTN3, RIBC2, TIMM10B, OGDHL, ALPI, TMEM40, ST8SIA4, HPX, ZNF334, HBB, EIF4G1, XPNPEP3, MST1R, DNAJC7, FBXO16, KRT5, SLC25A23, CAPN14, FYCO1, MTIF2, LILRA2, EIF2B5, FAT1, LIMA1, POSTN, BPGM, ETNK2, MMRN1, GSTO1, SLCO4C1, WIPF2, ODC1, ALDOC, PNMA6A, PON1, PGK1, MYNN, SMTN, MRAS, C4A, ITPR3, NPTXR, MMS22L, HGFAC, ARMC5, FMR1, TET1, HSPA1A, ARID2, INTS3, NTN1, ANKRD40, SERPINC1, OR11G2, UBP1, CTSZ, TPM1, YARS1, COL6A3, PIGT, P3H3, DZANK1, SOS1, GPNMB, PPBP, AGGF1, SPACA1, PPM1L, SCN1A, ZSWIM8, PYGL, SRCAP, C9orf43, ZNF576, CAMSAP2, ARHGEF26, RIOK1, IFT172, GRIK5, RPS3, VAV2, LHCGR, CHMP7, VEGFA, MMP2, WDR87, PRKCB, TMEM176A, APOA5, CPB2, CCDC39, TRMT61B, CCDC27, PRDX2, GSDME, INO80C, SERPINA5, MDH1, F7, LAMP2, PDGFRA, PIH1D2, ADAMTS13, PTCD2, EMCN, DYDC1, FANCC, CLCNKB, ADGRG6, ZNF134, TGFB1, AMY1A, SUMO2, DLEC1, PFN1, ACADL, NAV3, RBM19, GSDMD, PIK3CA, ALMS1, PROS1, NTHL1, ZC3H12A, KALRN, RUNX1, FAM149B1, LAMB4, ZNF618, SERPINA4, TGFBI, CNDP1, MAGIX, SERPINB13, STOX1, EPHB2, SERPIND1, SLC25A35, CADPS2, FLT1, TPR, GC, RIPK1, SNED1, HNRNPA1, ITGA7, LMAN1L, MLH1, PRKG1, POT1, MPRIP, SEC16A, HBQ1, DHX38, SH3PXD2A, GPX5, VCAN, BTD, RPP30, RSF1, PI4KB, ZNF474, AMOTL2, SMC1A, LIMK1, MMRN2, E2F8, ARHGAP29, USP36, OGN, DTX3L, AIFM3, PCMT1, DNM3, ENPP6, TFIP11, PSMA1, GRAMD1B, ACOXL, CA2, VASN, ITIH4, BCHE, ALPL, CA1, L1TD1, MTPAP, GRHL3, ST6GAL2, VPS41, SPG11, TNNC2, NUDT12, IGFBP3, PIBF1, PRPF6, INF2, ALDOB, RALYL, ELFN2, USP14, HSPG2, AHSG, C2, MITF, ATXN2L, MOXD1, CNTN1, CAMKMT, DNAH9, SERPINA10, GARNL3, HPR, PRRT2, RAE1, KLHL2, SYNM, KIF21A, EXOC1, HPDL, UBN1, TOR1AIP2, C4B, TNXB, QSER1, ZFHX2, RASGRF1, CTSS, DYNC2H1, PCDHA1, IFNA6, PIWIL1, HRC, PSMB5, CDH23, LTF, SMC3, DBH, MRC1, TDRD1, BOD1L1, ANKRD35, POC5, IRF8, KIT, PRUNE1, ACTR10, PVR, KIF4A, MCTS1, PMS1, F2, CFH, HADHB, KIAA1217, ITPR1, SLC25A39, ZFP2, C1QTNF3, SERPING1, AGT, ODR4, SMNDC1, NDFIP2, RAB3GAP1, C16orf90, NOM1, MINK1, UNC13D, PRR3, ZNF543, ZNF704, PCYT2, SELENOP, FAN1, FOLH1, PFKL, WDR20, ARHGAP28, RP1, ARL13A, DSG2, TEP1, ZC3H12D, XRRA1, IFT70A, CNOT1, DHRS4L2, STARD9, VCAM1, RHOT1, PRDM16, EIF2AK4, SUPT6H, TNS3, ETFA, FOXK2, SMG1, PRKAR1B, RBM27, PCMTD1, ECM1, TSGA10, APOC4, ZFHX4, ALDOA, MAP7, STAB1, MXRA5, DDX55, ANXA3, CFHR5, SNAPC1, SCO1, MYL3, EPHX2, INPP4A, TLN1, APC, C1QC, C1R, MIGA1, GRTP1, NOTCH1, COL22A1, GDI2, CLUH, SERPINF1, PDZD2, CEP250, CALD1, MYBPH, COTL1, KRT6B, ZNF518B, PSMA2, CAMP, APOC1, RAB3GAP2, ASGR2, ASPA, YWHAZ, ZFYVE26, INTS8, ICAM2, PKHD1L1, B2M, ITIH2, EXO1, MYCBPAP, BMP2K, DMXL1, PAK1IP1, MYO6, MYL1, MAP3K5, TIE1, RIT2, CCNB3, ITGB4, ATP5F1A, MBL2, ASAP2, PTGDS, MYBPC1, RPUSD4, PIAS1, ATR, LRRC8A, PPIP5K2, PTPN14, AGAP1, GSTP1, PKD1, KRT75, TSHZ3, ITIH1, SPTBN1, GGH, HEBP1, ZNF821, GMFG, PIK3C3, PTCD1, PROC, GREB1, ARFIP1, PRPSAP1, ZNF385B, HERC2, MAN1A1, INO80D, PSMD1, APOC2, PCGF3, ABHD16B, F13A1, PHLPP2, PTPRG, CFHR1, TTBK2, ZSCAN1, DOK3, FYB1, LGALS3BP, EPX, DBNL, MYH2, ERAP2, SH3BGRL, ZNF350, NHSL1, KANK3, IFT46, MYOM2, SHOX2, HABP2, NPSR1, CDKN2D, HP1BP3, EIF2D, UBE2L3, DYNC1H1, RYR2, GORASP2, AVIL, IGFBP6, MYO3A, CCP110, HSP90AB1, ALDH1A2, EML3, CYP4B1, EPB41L1, GANC, TBC1D2B, KIF20B, SERPINA11, FILIP1L, SEC14L3, IL1RAP, SERPINF2, KRT18, IGSF5, WNT7B, TSR1, LINGO1, TTF1, HK3, APOM, PYGM, ACOX1, FCGR3B, NAPB, DCDC1, CALU, ITGAM, ACTL7A, HSPA6, SLC12A6, CEP55, SULF1, ARHGDIB, PRELID3A, LCAT, PCCB, CPPED1, KIAA0513, DPH2, DCDC2B, SRRM2, VPS35L, SOD3, MAK, EMSY, ITGA10, PDRG1, TRMT1, BAZ1B, AVPR1B, ADGB, KANSL1, DISP3, SHPRH, C4BPB, SCAF4, F13B, FAM13A, TPH1, TADA2A, ALDH1A3, KANK1, PANX2, COL4A3, RLF, ADGRF5, KLKB1, FAM186A, MTCL1, ESPL1, HSPA9, CRP, CCDC150, PAFAH1B1, MPZ, MSN, GPR153, SLC43A2, VHL, CEP112, BCAR3, OR5T2, GABRE, RNF34, CAT, CCT5, ENO1, PLXDC2, INTU, ANKRD30B, APOL1, NELFB, PRDM1, SERPINE1, ADGRG4, PLTP, BAGE, ECE2, HYOU1, CTH, CCNA2, CP, OSBPL6, ZNF57, CEP290, LCMT1, ACLY, NTRK2, RABGEF1, APCS, ANKRD29, TXN, DUOX2, MKI67, TET2, LECT2, TBC1D28, MAPK15, CNKSR3, NPPA, MMP9, CWC27, CARNMT1, LMNA, FETUB, ZNF568, CAGE1, HCK, THNSL2, ZDHHC24, OSBPL8, AMER2, TPM2, SACK1E, SIRT7, LARP1, C5, OVOL2, ZGRF1, RHOXF1, RAF1, NEO1, LASP1, THBS4, F12, CYLC1, UBE2Q2, DNAH12, YWHAE, PRAP1, CHN1, PCSK2, DOCK2, JAK3, XBP1, ENTR1, CEP164, MAB21L3, STAG1, MED15, NSD1, THAP6, AHDC1, IFI44, SH3TC1, RCC1L, PRR35, PSMA6, PRDX6, COL5A2, AHNAK, BRAF, C4BPA, IL16, PTPRJ, DPEP2, MRE11, STAG3, INS, OLFM1, CACNA1E, PSMB2, SCUBE3, ZNF608, FMO1, KDM6A, SLC25A41, IDH1, PSMA3, PTPRF, SPATA32, SLC25A20, WDR46, XKR4, TDRD12, C7, SSC5D, TAF1L, MARCO, DSN1, POLE, RXFP3, MAML3, PKD2L2, DNAH2, CIMAP2, ACSL3, GPI, CNTROB, RAP1B, FOXK1, HELZ2, AGAP6, F5, PAM, RNF38, PEBP4, FBLN1, NCAPD2, HDAC6, ZFPL1, ABCD2, MZT2B, ERC1, MB, NUP210L, PLCG2, FCHSD2, GNAS, UHRF2, DUS2, SUGP2, TENT5A, RAPGEF2, MORC4, MYO1B, CUX1, PLEC, TMEM242, KSR1, DNAJC17, ANKRD26, FER, AFM, CLASP2, KLC1, PLBD1, SET, GGCT, SERPINB1, XK, COL5A1, TTBK1, HBE1, CKAP2, FOSL1, TTC28, QSOX1, GOLIM4, DLG3, CPS1, SESN3, FNIP1, CAMK2A, NOXRED1, CFI, MNDA, APOA4, CSF1R, SNPH, DNAJA4, VWF, COMMD5, ZNF7, VTN, ICAM1, PGBD2, NCAPH, CLEC3B, THAP5, BCAP29, FOXD1, FAM120B, PF4, LRRTM2, CCDC154, ZYX, PGLYRP2, IL17RE, CCNC, DMD, MED8, ANKIB1, AZGP1, CLDN17, KCNQ5, CBX6, ESRRB, PEBP1, APOD, COL4A1, IGFBP5, TTC19, CECR2, STAB2, FUCA2, GLS, AFAP1L2, ICOSLG, GPX3, ADAMTS18, IGDCC3, RC3H1, YIPF5, NIPBL, DIRAS3, MAP2, SF3A2, PRKDC, NBEA, TJP1, JARID2, PSMA5, KDM5D, PON3, ACTC1, CLIC3, LYZ, JAK2, KRT14, AKR1C4, NLRP13, TALDO1, VWA5B1, DPP4, GMPS, VNN1, AMIGO2, RNH1, CKM, RAPGEF6, SLC2A14, MFSD11, TAS1R1, UBQLN1, ZNF274, STAG2, SCN10A, POLR1D, ATP6V1B2, DRC10, GDPD5, LDHC, ANPEP, ACTR2, SPTBN4, PRICKLE2, UBA1, ABHD12, AK1, AIF1, CYB5R4, REL, PAXX, CXADR, CTR9, TRHDE, ACE, TSPAN9, GCM1, FLYWCH1, DHRS12, SBSN, LARP4B, SMARCC2, CEP152, ZNF800, PON2, DNAH14, CEP83, TRAF6, PNPT1, PSMB8, C16orf46, RIMS3, TMF1, ZNF366, PI16, SPEN, RARRES2, CDH5, KIFAP3, ETAA1, ARHGDIA, CD109, CACNA1H, ARHGEF35, AGTPBP1, RPGRIP1L, HSPA8, HS3ST6, TMEM53, DNAH5, UACA, CFAP69, APOF, KRT23, PUF60, NIN, HBD, PLA2G7, ATRN, HEXIM2, ESAM, ENDOV, MAP3K4, TMX4, NUBP2, DUSP2, DNAJC28, IMMT, SUZ12, VASH1, ABCA1, PCOLCE, TARBP1, BTBD8, ITGAE, S100A12, PARK7, POGLUT1, MRPS31, HAO2, BLVRB, ENG, RAB15, BRD10, MAN2A1, ITFG1, KARS1, IFT88, FAM185A, P2RX5, C8G, WARS1, ZNF575, TFDP2, INTS12, PGAM1, HTR2A, PHF20, SLC3A2, MYL11, TUT7, PRCP, USP26, TUBA1A, PGM1, FAM131A, EXOC2, CENPF, BSCL2, APOH, TRIM27, COL24A1, TASOR2, LIMK2, KIF21B, FBXO15, KIF13B, TBX2, HNRNPA2B1, ASXL3, CARMIL2, METTL4, MYLK, ZFYVE16, DARS1, MIPOL1, BTAF1, DHX32, APOC3, PRR11, PXDN
